Paper: PMC13541814
Gene lists read by software from the paper's tables and supplementary files (Rummagene). Names were converted to human gene symbols, whatever the organism studied; row order is not kept.

Column: v1.xml-Table_2-Unnamed_0
Genes (7): MMP10 FGF19 S100A12 AXIN1 CCL2 LTA IL7
